Paper: PMC3574757
Source: Rummagene, which extracts columns of genes from supplementary tables. Genes are given as human symbols even where the study used another organism, and not in the table's order.

Column: JA2013-672381.nxml--Name
Caption: (CXCL) 3, and CXCL12 have also been reported to exert proangiogenic and lymphangiogenic activities (**Table 1**)  Proangiogenic cytokines and chemokinesCytokinesTNF-α +IL-1+IL-6IL-8 (CXCL18)IL-15IL-17IL-18+ChemokinesCXCL1CXCL2CXCL3CXCL5CXCL6CXCL7CXCL9CXCL12 (SDF-1)CCL2 (MCP-1)
Genes (12): CXCL1, CXCL2, CXCL3, CXCL5, CXCL6, CXCL9, IL15, IL17A, IL18, IL1B, IL6, PPBP
